Paper: PMC6311823
Source: Rummagene, which extracts columns of genes from supplementary tables. Genes are given as human symbols even where the study used another organism, and not in the table's order.

Column: JDR2018-2309108.nxml--Abbrev
Caption: as calibrator. The list of examined neurotrophic factors and their receptors is given in **Table 2**  List of examined neurotrophic factors and their receptorsBDNFCNTFCNTFRGALR1GALR2GFRA1GFRA2GFRA3NGFNGFRNGFRAPNRG1NRG2NRG4NTF3NTF4NTRK1NTRK2TGFANPYNPY1RMPZGFAPFGF2FGFR1GDNFERBB2ERBB3ERBB4
Genes (28): ERBB2 NGF NPY NTF4 NRG4 GFAP ERBB4 CNTFR GFRA3 NRG1 ERBB3 NTRK1 CNTF GALR1 NGFR GDNF NTF3 TGFA FGFR1 GFRA2 MPZ NTRK2 BDNF GFRA1 NRG2 GALR2 NPY1R FGF2

Column: 2309108.f1.docx-0-Unnamed_0; 2309108.f1.docx-1-by_Variable; 2309108.f1.docx-2-by_Variable
Caption: Supplemental Table 1: expression of individual neurotrophic factors mRNA in skin biopsies (median, minimal, and maximal values) in individual groups. Supplemental Table 2: Spearman's rank correlation—intraepidermal nerve fiber (IENF) count versus individual factors. Supplemental Table 3: Spearman's rank correlation—vibration perception threshold assessed by biothesiometer (BTM1) versus individual factors  Click here for additional data file
Genes (26): GALR2 NTF3 GFRA2 FGFR1 GALR1 NRG2 NPY MPZ GFRA3 ERBB4 NRG1 CNTFR ERBB3 NTRK1 NGFR TGFA GDNF NTF4 ERBB2 NGF NTRK2 GFRA1 CNTF FGF2 GFAP NRG4
